Paper: PMC11330118
Source: Rummagene, which extracts columns of genes from supplementary tables. Genes are given as human symbols even where the study used another organism, and not in the table's order.

Column: main.nxml-Table_2-Genes
Genes (10): LARS1 ASRGL1 HIBCH MGST2 WBP1L OAS2 RPUSD3 TRIM5 CORO2B NLRP12
